Paper: PMC12193209
Source: Rummagene, which extracts columns of genes from supplementary tables. Genes are given as human symbols even where the study used another organism, and not in the table's order.

Column: genes-16-00637.nxml-Table_3-Candidate_Gene
Genes (37): SPIRE2, SPG7, ST6GAL1, SUMO3, NCK2, DZIP1L, IGF2BP2, CEP19, TUBB3, ATP13A3, PMP22, MTMR2, CFAP52, NFAT5, CDH1, MTA3, ZNF750, DNAJB11, VPS4A, OPRK1, SIX3, CDT1, NFYB, COPS5, CLDN1, ATP13A4, ATP13A5, LYPLA1, UBE2G2, SLC5A7, ZFPM1, ALDH1L2, AP1G1, UTP4, DRC4, CDH3, ABCG8
